Paper: PMC5802202
Gene lists read by software from the paper's tables and supplementary files (Rummagene). Names were converted to human gene symbols, whatever the organism studied; row order is not kept.

Column: mmr-17-03-4291.nxml--Gene
Caption: that contained EWS-FLI1 binding peaks in their promoters and 34 overlaps, that is EFTs. **Table I**  Ciclopirox-induced FC (log2 scale) of the 34 identified Ewing sarcoma breakpoint region 1-Friend leukemia integration 1 target genesGYG2ZNF423COL1A2MN1TRAF3IP2MAP2K5SLITRK5LMO3JMJD1CDKK2TWIST1TLE4CLDN1MYCNLYPD1TGFBISPRY2CTHLAMB3DNAJC12MMP10PLOD2FN1TMEM45AKLF6TSC22D3SLC2A3COL11A1NDRG1RFTN1ARCTNFAIP3KLF5STC1
Genes (34): ARC, CLDN1, COL11A1, COL1A2, CTH, DKK2, DNAJC12, FN1, GYG2, JMJD1C, KLF5, KLF6, LAMB3, LMO3, LYPD1, MAP2K5, MMP10, MN1, MYCN, NDRG1, PLOD2, RFTN1, SLC2A3, SLITRK5, SPRY2, STC1, TGFBI, TLE4, TMEM45A, TNFAIP3, TRAF3IP2, TSC22D3, TWIST1, ZNF423
